Paper: PMC3766266 (part 41 of 105)
Gene lists read by software from the paper's tables and supplementary files (Rummagene). Names were converted to human gene symbols, whatever the organism studied; row order is not kept.

Column: 1476-4598-12-70-S6.xlsx-c2_all_v3_1_symbols_7ARACNE_FAe-Unnamed_73
Genes (1335): A2M, AASDHPPT, ABCC3, ABCC5, ABCC6, ABLIM1, ACAA1, ACADS, ACBD6, ACOT7, ACOXL, ACSBG1, ACSL1, ACSL3, ACSS3, ACTN1, ACTN4, ADAMTS12, ADAMTS5, ADAT2, ADCY2, ADD3, ADGRG2, ADM, ADTRP, AFF4, AGAP1, AGFG1, AGO4, AGPAT5, AGTR1, AGTR2, AHNAK, AHR, AHSA1, AIF1, AIRE, AKAP9, AKR1B15, ALAD, ALCAM, ALDH18A1, ALDH2, ALDH3A2, ALG13, AMD1, AMFR, AMIGO1, AMIGO2, AMMECR1, AMY2A, ANKEF1, ANKH, ANKRD12, ANKRD33B, ANKS6, ANP32A, ANXA3, ANXA8L1, AOX1, AP1B1, APOC1, APOD, APTX, AQP4, AQP9, AR, ARAP1, ARFIP2, ARG2, ARHGAP27, ARHGEF11, ARL5B, ARRDC2, ARSB, ARSH, ASAH1, ASAH2B, ASB13, ASNS, ASPN, ASS1, ATF3, ATIC, ATP1A1, ATP2B1, ATP5PB, ATP5PD, ATP6V1C1, AURKB, AZGP1, B2M, B4GALT6, B9D2, BAD, BAG3, BANP, BASP1, BBLN, BCAT2, BCL2A1, BCL6, BDKRB1, BEX4, BHLHE41, BIRC5, BLOC1S1, BMP1, BMP2, BMP4, BMPR1A, BNIP3, BOC, BOP1, BRAF, BRD2, BRD3, BRI3BP, BSCL2, BTRC, BUB1B, BUD31, C10orf95, C11orf65, C11orf71, C14orf119, C17orf75, C1QB, C6orf58, C8A, C9orf43, CA3, CABLES2, CACNA1A, CADPS2, CALCA, CALD1, CALR, CALU, CAMK2B, CAMK2D, CAMK2G, CANX, CAPN7, CBFA2T3, CBFB, CCDC126, CCL3, CCL5, CCNB1, CCNB1IP1, CCND1, CCNE1, CCNG1, CCNG2, CCP110, CCR3, CCR5, CCR7, CCS, CD163L1, CD1D, CD247, CD248, CD38, CD3D, CD40, CD55, CD58, CD63, CD80, CD9, CD93, CD99, CDA, CDC20, CDC23, CDC27, CDC42EP5, CDC6, CDC7, CDCA8, CDH5, CDK1, CDK3, CDK6, CDK8, CDKN1B, CDKN1C, CDO1, CDT1, CDX2, CEACAM1, CEACAM6, CEBPD, CEBPZ, CELF4, CELSR3, CENPA, CENPE, CENPF, CENPM, CENPU, CEP76, CFAP20DC, CFB, CFHR1, CFLAR, CFTR, CHD6, CHD7, CHD8, CHEK1, CHPF2, CHRDL1, CIAO1, CIBAR1, CIITA, CKS2, CLASRP, CLCN6, CLCN7, CLDN2, CLDN5, CLDN7, CLEC3B, CLGN, CLIP2, CLNS1A, CLTA, CLTRN, CLU, CMPK1, CMTM3, CMTR1, CNRIP1, CNTNAP1, COL10A1, COL12A1, COL13A1, COL17A1, COL1A2, COL27A1, COL4A5, COL5A2, COL7A1, COMP, COMT, COPS7A, COQ3, COX10, COX17, COX6A2, COX6C, COX7A2L, COX7B, COXFA4L2, CPT2, CREG1, CRIP1, CSDC2, CSF1R, CSF2RA, CSTF3, CTBP2, CTNNA1, CTSC, CTSD, CTSH, CUL4B, CUL5, CX3CL1, CXCL1, CXCL10, CXCL14, CXCL2, CXCL3, CXCL8, CXXC4, CXXC5, CYB5D2, CYCS, CYLD, CYP24A1, CYP2J2, CYP3A43, CYP4A11, DAAM2, DAB1, DACH1, DAD1, DAPK1, DBNDD1, DBP, DCAF6, DCAF8, DCBLD1, DDX10, DDX17, DDX39A, DDX6, DEFB118, DEFB128, DEPDC1, DEPDC1B, DGAT2, DHCR7, DHH, DHRS3, DHRS7C, DIAPH3, DIO2, DKK1, DLC1, DLGAP5, DLK1, DMBT1, DNAAF1, DNAJA1, DNAJB1, DNAJB2, DNAJC2, DNAJC22, DNALI1, DNM2, DNMT3A, DNMT3B, DOCK2, DOK2, DOK6, DPM2, DRD4, DSG3, DSP, DST, DTL, DUSP4, DVL3, DYNC2I2, DYNLT3, DYRK1A, E2F3, E2F4, E2F8, EDEM1, EEIG2, EFHC1, EFNB2, EFS, EHD2, EI24, EIF1, EIF2AK2, EIF2AK3, EIF2S3, EIF3I, EIF4A1, EIF4A3, EIF4E3, EIF4EBP1, EIF4G3, ELK1, ELK3, ELOVL1, ELOVL7, EMC8, EMC9, ENAH, ENC1, ENDOU, ENO1, ENO2, ENPP5, ENTPD4, ENTPD8, EPAS1, EPHA1, EPHA7, EPHB6, EPM2A, EPS8, ERBB3, ERF, ERVW-1, ESPL1, ESS2, ETF1, ETS1, ETV5, EVI2A, EXOC5, EXOSC1, EXOSC3, F11, F13A1, F2RL2, F3, FABP5, FABP7, FADS1, FADS2, FAM13A, FAM76B, FANCD2, FARP1, FAS, FASN, FAXDC2, FBN1, FBRS, FBXO21, FBXW11, FBXW12, FCGRT, FCMR, FEN1, FERMT2, FFAR2, FGD4, FGF10, FGF13, FGF2, FGF21, FGFR3, FGL2, FHL2, FKBP11, FLOT1, FN1, FOLR2, FOS, FOXA1, FOXG1, FOXL1, FRMD6, FSCN1, FST, FTSJ1, FUCA1, FUS, G3BP1, GABRE, GABRR1, GADD45A, GADD45B, GALC, GAPDH, GATA4, GCHFR, GDPD5, GFI1B, GFPT1, GFRA1, GHR, GINS1, GINS3, GJA4, GLO1, GLRX, GNA13, GNB1, GNB3, GNB4, GNG10, GNG3, GNGT1, GNRH2, GOLT1B, GOSR1, GPC3, GPLD1, GPN1, GPR173, GPR183, GPR19, GPRC5B, GPSM1, GRAMD4, GRB10, GRIK1, GRIK3, GRINA, GRK5, GSN, GSTA2, GSTM3, GSTO1, GXYLT2, GYS1, GZMB, H1-0, H2AC14, H2AC17, H2AC18, H2AC6, H2BC21, H3-4, H4C1, H4C11, H4C12, H4C14, HBB, HBG2, HCLS1, HDAC3, HDLBP, HEATR1, HEPACAM2, HERC3, HES1, HEXA, HIF1A, HKDC1, HLA-DQB1, HLA-DRA, HLA-DRB1, HLA-F, HMG20B, HMGB1, HMGB2, HMMR, HNF1A, HNF1B, HNRNPR, HOMER2, HOXA11, HOXC4, HOXC6, HPGD, HPS1, HPS5, HSDL2, HSP90AB1, HSPA12A, HSPA1A, HSPA2, HSPA5, HSPB2, HSPBP1, HSPD1, HTR1B, HTR1F, HTRA3, HUS1, ICAM1, ICOSLG, ID1, IDI2, IFI16, IFI30, IFI44L, IFIT1, IFIT3, IFITM3, IFNAR2, IGF1R, IGFBP2, IGSF1, IK, IKZF4, IL10RB, IL12RB1, IL17B, IL17RC, IL17RD, IL1RN, IL20RA, IL2RG, IL4, IL6, IL7R, ING5, INHBA, INPP4B, INSR, IQGAP3, IRF3, IRF5, IRF8, ISG15, ITGA2, ITGA2B, ITGA4, ITGB1, ITGB5, ITK, ITPKA, IVD, IVL, JAG1, JAK1, KANK2, KANSL1, KARS1, KAT6B, KCNJ3, KCNJ6, KCNK1, KCNQ3, KCNV1, KCTD9, KDM6B, KHSRP, KIAA1549, KIF21B, KIF26A, KIF5A, KIFC1, KIN, KIR2DS5, KIT, KITLG, KIZ, KLF14, KLF5, KLHDC8A, KLHL24, KLHL7, KLRD1, KMO, KMT2C, KNTC1, KPNA1, KREMEN1, KRIT1, KRT16, KRT18, KRT19, KRTAP4-12, KXD1, LAMA2, LAMA5, LAMB2, LAMP2, LAPTM5, LASP1, LATS2, LBH, LBR, LCN2, LDAF1, LDHB, LDLRAD3, LEPR, LGALS3, LGI1, LHX6, LILRB1, LIMCH1, LIMK2, LIPE, LITAF, LIX1, LMAN2, LMCD1, LMNA, LMNB1, LMTK1, LONP2, LOX, LPAR1, LPIN1, LPL, LRATD1, LRBA, LRRC58, LRRC66, LSM2, LSR, LXN, LYRM7, MACROH2A1, MACROH2A2, MAD2L1, MAFK, MAGEA3, MAGEA6, MAGED1, MAGOH, MAK, MAN1A1, MAOB, MAP2K1, MAP2K4, MAP2K7, MAP3K20, MAP3K4, MAP4K4, MAP4K5, MAP6, MAPK1, MAPK13, MAPK3, MAPK9, MAPKAPK2, MAPKAPK3, MARCHF2, MARCKS, MARCO, MARK4, MBD4, MBNL1, MBOAT2, MC3R, MCL1, MCM2, MCM3, MCM4, MCM6, MCM7, MCOLN3, MDH1, MDK, ME3, MED1, MED12, MED21, MED6, MED9, MEGF6, MEIS2, MET, METTL3, MFHAS1, MFSD1, MFSD2A, MIB1, MID1, MIF, MINDY2, MKNK1, MLST8, MMP11, MMP2, MMP8, MMP9, MOB4, MOBP, MOGS, MPG, MPHOSPH9, MRI1, MRPL1, MRPL12, MRPL17, MRPL49, MRPL9, MRPS10, MRPS34, MRTO4, MSH3, MSR1, MT1F, MT1HL1, MT2A, MT3, MTCP1, MTHFD2L, MTMR11, MUC13, MUC15, MX2, MXD1, MXI1, MXRA8, MYB, MYC, MYCN, MYD88, MYH11, MYH7, MYH7B, MYH9, MYL2, MYO10, MYO1B, MYO6, MYOM2, MYRIP, N4BP2L1, NAB1, NAGLU, NATD1, NCAPD2, NCBP1, NCOA3, NDN, NDRG1, NDRG3, NDST2, NDUFC2, NECAB1, NECTIN2, NEFL, NEFM, NEK2, NELFCD, NET1, NEUROD4, NFATC1, NFE2, NFE2L3, NFIA, NFIC, NFKBIA, NFKBIZ, NFYA, NHP2, NIT2, NKTR, NKX2-5, NLGN4X, NMI, NMNAT1, NNT, NOC3L, NOP2, NOP58, NOTCH1, NPEPL1, NPTN, NQO1, NR1H3, NR4A1, NR5A2, NRCAM, NRG4, NSUN4, NTF3, NTN1, NTN5, NUAK1, NUCLEOLIN, NUF2, NUPR1, NYNRIN, OARD1, OAS2, OASL, ODC1, OGDH, OGFRL1, OIT3, OLIG1, OR10AD1, OR56B4, OR5D18, ORC3, ORC5, OSTM1, OXT, PADI2, PAFAH1B1, PAG1, PAQR5, PARD6A, PARN, PARP1, PBK, PBX4, PCDH17, PCDH7, PCED1A, PCK1, PCLAF, PCP4L1, PCSK6, PDAP1, PDCD4, PDE4DIP, PDGFRB, PDZK1, PEA15, PENK, PER3, PFKFB1, PFKFB4, PFKM, PGAM1, PGAM2, PGK1, PGLS, PHB1, PHF14, PHLDA1, PHLDA3, PI4K2A, PIK3AP1, PIK3CG, PIK3R1, PIK3R3, PIM1, PIP, PIP4K2A, PIR, PIWIL1, PKD1, PKM, PKMYT1, PKP2, PLA1A, PLA2G10, PLA2G4A, PLA2G4F, PLAGL2, PLAUR, PLCD4, PLCG1, PLD2, PLEKHF2, PLPP1, PLXDC2, PLXNA1, PLXNB3, PMP22, PNP, POF1B, POLA1, POLR2B, POLR2J, PON2, POSTN, POU1F1, PPARG, PPIC, PPID, PPP1CB, PPP1R10, PPP1R15A, PPP1R2, PPP1R8, PPP2CB, PPP2R5E, PRDX4, PRDX5, PRG3, PRKAB1, PRKACB, PRKAR2B, PRKCA, PRKD3, PROK1, PRR15, PRRC1, PRRX1, PRSS2, PRSS23, PSD3, PSIP1, PSMA7, PSMB2, PSMB4, PSMB8, PSMC1, PSMC4, PSMD1, PSMD10, PSMD12, PSMD3, PSME2, PSPH, PTBP1, PTEN, PTGER4, PTHLH, PTPN11, PTPN14, PTPRE, PTPRK, PTPRO, PUF60, PUM1, PVALB, PVR, PYY, RAB11FIP2, RAB11FIP3, RAB15, RAB27B, RAB29, RAB3B, RAB5C, RAB5IF, RAB6A, RABL3, RAC2, RACGAP1, RAD51B, RAF1, RAMAC, RAMP1, RAN, RANBP2, RANGAP1, RASL12, RBBP4, RBBP8, RBKS, RBM28, RBM3, RBM47, RBP1, RBPJ, RCOR1, RDX, RELA, REN, RESF1, REV1, REX1BD, RFC2, RFC4, RGS3, RHOBTB3, RHOH, RHOU, RIC8A, RIF1, RNASE4, RNASET2, RNF122, RNF146, RNF180, RNF44, RNH1, ROMO1, RP2, RPE65, RPGR, RPL13A, RPL15, RPL19, RPL21, RPL22, RPL28, RPL3, RPL35A, RPL37, RPL4, RPLP0, RPLP1, RPLP2, RPN1, RPS17, RPS19, RPS27, RPS4X, RPS4Y1, RPS7, RRM1, RRM2, RRP9, RUBCNL, RUNX1, S100A11, S100A4, S100A6, S100B, S100P, SACK1C, SAMD12, SAR1B, SARAF, SASH1, SAXO6, SC5D, SCEL, SCG5, SCGN, SCLY, SCRG1, SCRIB, SCRN1, SDC1, SDC2, SDCBP, SDHB, SDR42E1, SEC22A, SEC31B, SEC63, SEL1L, SELENOH, SEMA3B, SEMA4B, SENP7, SEPHS2, SEPTIN11, SERHL2, SERPINB1, SERPINB2, SERPINE1, SERPINE2, SESN2, SET, SF3B5, SFPQ, SH2D4A, SH3GL1, SH3GL2, SHFL, SHMT1, SIM2, SIRPA, SIRT1, SKA1, SLAIN1, SLAMF8, SLBP, SLC12A2, SLC12A4, SLC16A1, SLC22A23, SLC22A5, SLC24A5, SLC25A12, SLC25A5, SLC27A1, SLC2A1, SLC2A10, SLC30A4, SLC35F2, SLC36A1, SLC39A5, SLC40A1, SLC41A2, SLC4A10, SLC5A12, SLC5A3, SLC7A10, SLC7A11, SLFN12L, SLITRK3, SLX1B, SMAD3, SMARCA4, SMC1A, SMC3, SMC4, SMIM12, SNAI3, SNRK, SNRPA1, SNX7, SNX9, SOD2, SORL1, SOS1, SOX11, SOX2, SOX7, SOX9, SPON2, SPPL2A, SPTAN1, SQOR, SRP9, SRRM1, SRRT, SRSF1, ST14, ST3GAL3, ST3GAL6, ST6GAL1, ST6GALNAC1, ST8SIA4, STAMBPL1, STAP1, STAT5A, STAT5B, STK17B, STK24, STK32B, STX11, STX18, SUB1, SULT2A1, SUPT5H, SUPT7L, SYNM, TACC2, TAF12, TAF13, TANGO6, TANK, TAP2, TAPBP, TAPBPL, TARBP1, TARP, TASOR, TBC1D10C, TBC1D2, TBC1D2B, TBCE, TBX2, TC2N, TCEAL9, TCF21, TCF4, TCF7L1, TCP1, TENT5A, TESK2, TET1, TFAP2B, TFF3, TFR2, TGFBR3, TGM2, THBS1, THOC1, THRAP3, TICAM2, TIMM8B, TIMP1, TJP3, TLR2, TMC5, TMC8, TMED10, TMEM243, TMEM259, TMEM263, TMEM33, TMEM35A, TMEM51, TMEM59L, TMEM71, TMEM87A, TMPRSS9, TNC, TNFAIP3, TNFAIP8, TNFRSF21, TNFSF14, TNFSF9, TNNI1, TNNT3, TNPO1, TNS1, TNS2, TP53, TP53I3, TP53INP1, TPCN1, TPD52, TPST1, TPX2, TRAF1, TRAF5, TRAFD1, TREX2, TRIAP1, TRIB2, TRIL, TRIM52, TRIO, TRIP13, TRPC6, TRPV4, TSC22D4, TSHZ1, TSPAN11, TSPAN8, TSPYL1, TTC13, TTC9B, TTK, TTLL4, TTN, TUBA4A, TUBA8, TUBB, TXNDC5, TXNIP, TXNRD1, UBAC1, UBE2F, UBE2J1, UBE2M, UBE2R2, UBE4B, UBQLN1, UCK2, UGCG, UGT2B15, USP1, USP18, USP9X, UTP18, VAMP4, VAV3, VCAM1, VMP1, VPS28, VTI1A, VWF, WAS, WDR1, WDR43, WDR45, WDR46, WNT16, WNT5B, WSB1, WSCD1, WT1, XAB2, XBP1, XCL1, XCR1, XPNPEP1, XPO5, XYLT1, YBX3, YIPF6, YME1L1, YWHAG, ZBTB4, ZCCHC10, ZDHHC16, ZDHHC21, ZFP36L2, ZFPM1, ZFR, ZNF22, ZNF296, ZNF335, ZNF423, ZNF467, ZNF513, ZNF521, ZNHIT1, ZZZ3

Column: 1476-4598-12-70-S6.xlsx-c2_all_v3_1_symbols_7ARACNE_FAe-Unnamed_74
Genes (1304): AASDH, ABCA3, ABCB8, ABCC3, ABHD14B, ABLIM1, ACADVL, ACAT2, ACO2, ACOD1, ACTA1, ACTB, ACTG1, ACTL7B, ACVR1C, ADAMTS4, ADCY1, ADCY4, ADGRA2, ADH1C, ADM2, ADRA1B, AFF3, AFM, AGPS, AGRN, AHR, AK2, AK4, AKAP1, AKAP8L, AKR1C1, ALDH1A2, ALDH1B1, ALDH4A1, ALKBH1, ALOX15B, ALYREF, AMACR, AMBP, AMD1, ANAPC10, ANGPT2, ANK1, ANKRD13C, ANO9, ANTXR1, ANXA1, ANXA11, ANXA3, AP1B1, AP2M1, APBB2, APLNR, APLP2, APOL1, AQP7, AREG, ARFGEF3, ARHGAP35, ARHGAP4, ARHGEF17, ARID3A, ARID5B, ARL4C, ARLN, ARMC2, ARMCX2, ARRDC2, ASAP2, ASB15, ASB4, ASF1B, ASPH, ASXL2, ATG9B, ATM, ATOH1, ATP13A3, ATP2B1, ATP2B2, ATP2B4, ATP5F1B, ATP5MC1, ATP5MC3, ATP6V0A1, ATP6V1H, ATP9A, ATPAF2, ATXN7, AURKB, B2M, B4GALT5, B4GALT6, BAG2, BAIAP3, BARX2, BBS2, BCAN, BCAS1, BCAT1, BCL11A, BCL2, BCL2L1, BCL2L13, BCL9L, BEX2, BGN, BICRAL, BIRC3, BIRC7, BLMH, BLVRA, BLVRB, BMF, BMP4, BMP6, BRCA2, BRD4, BRSK1, BRSK2, BRWD1, BTC, BTG3, BUB1, C11orf24, C1GALT1, C1RL, C1orf54, C2CD4A, C3AR1, C9orf152, CA12, CACNA1D, CALCA, CALCB, CALCR, CALCRL, CALD1, CALM1, CAMK2B, CAMK2G, CAMKMT, CAP1, CASD1, CBR4, CBS, CCDC174, CCDC6, CCL5, CCNA1, CCNA2, CCNB2, CCND2, CCNL1, CCR10, CD1B, CD22, CD24, CD36, CD3E, CD48, CD53, CD55, CD63, CD69, CD79B, CD84, CD86, CDA, CDC14B, CDC16, CDC25A, CDC27, CDC45, CDC50A, CDC6, CDCA3, CDCA7, CDH1, CDH16, CDH19, CDK1, CDK10, CDK12, CDK16, CDK17, CDK19, CDK2AP1, CDKN1A, CDKN1C, CEBPA, CEMIP, CENPC, CENPF, CENPW, CES1, CFL2, CFLAR, CFP, CGN, CH25H, CHAF1B, CHD1, CHEK1, CHI3L2, CHKA, CHMP2A, CHPT1, CHRNB1, CHRNG, CHST1, CIRBP, CITED2, CKAP2, CKS1B, CLDN1, CLK3, CLMN, CLPS, CLU, CMKLR2, CNMD, CNN1, CNN2, CNPY3, COL11A1, COL12A1, COL13A1, COL1A2, COL4A1, COL4A2, COL5A1, COL6A2, COL8A1, COL9A3, COLEC12, COPRS, CORO1A, COX5A, COX5B, CPD, CPEB3, CPEB4, CPNE8, CPQ, CRACD, CRELD2, CRIP1, CRIPT, CSNK1D, CSNK2A1, CSRP1, CST3, CTNND2, CTSC, CTSD, CTSH, CTSW, CTSZ, CUL3, CUL4A, CWF19L2, CWH43, CXCL11, CXCL12, CXCL8, CXCR1, CXCR4, CYBRD1, CYC1, CYCS, CYP1B1, CYP26A1, CYP27A1, CYP2A6, CYTIP, CYYR1, DAPK2, DAZAP2, DBNDD2, DCUN1D3, DDHD2, DDIT3, DDIT4, DDR2, DDX10, DDX21, DDX3X, DDX56, DDX6, DDX60, DEFB130A, DEK, DENND6A, DES, DESI2, DET1, DFFA, DFFB, DHFR, DIS3, DKK3, DLK1, DMD, DNAAF11, DNAJA1, DNASE1, DNM3, DOCK1, DPEP3, DPP4, DPY19L1, DRAM1, DSC2, DST, DTD1, DTD2, DTYMK, DUSP1, DUSP4, DUSP7, DYNLL1, DYRK3, DZIP3, E2F2, E2F4, E2F5, EBNA1BP2, ECH1, EEF1A1, EEF1D, EEF1G, EHD1, EHF, EHHADH, EI24, EIF3F, EIF3J, EIF3L, EIF4E3, EIF5, ELANE, ELF3, ELK3, ELMO1, EMILIN1, ENO3, ENTPD1, ENTREP3, EPHB2, EPN2, EPRS1, EPS15, ERBB4, ERICH1, ERRFI1, ESCO2, ESPN, ESYT1, ETV1, EVX2, EWSR1, EXOSC1, EXOSC3, EXPH5, EYA4, F10, F12, F2, F2R, F2RL2, FAAH, FABP3, FADS2, FAM13A, FAM162A, FAM3A, FAM76A, FANCM, FBXO34, FBXO4, FCMR, FCN2, FCRL4, FECH, FEM1C, FEN1, FER1L6, FERD3L, FERMT1, FERMT2, FGF10, FGF11, FGF20, FGFR3, FGR, FHL2, FKBP4, FKBP9, FNDC3B, FOXO1, FOXO3, FRAT1, FRMD4A, FTH1, FTHL17, FXYD3, FXYD5, FYN, FZD2, FZD3, FZD6, G0S2, GABARAPL1, GABPB2, GABRP, GABRQ, GABRR2, GADD45A, GADD45B, GALNT1, GALNT2, GALNT7, GANAB, GAS1, GAS7, GATA2, GATA4, GCH1, GCOM1, GCSH, GDF15, GDF3, GDPD3, GEMIN8, GEN1, GFRA2, GGA2, GGT1, GIT1, GJA1, GLRX, GLUD1, GM2A, GNA13, GNG11, GNG4, GNGT2, GNPTG, GNRHR, GNS, GOLGA3, GOLGA7, GOLGB1, GOLM1, GPAT2, GPHN, GPM6B, GPR19, GPSM3, GRAP2, GREM1, GRIA4, GRIFIN, GRIK2, GRINA, GRIP1, GRK5, GRK6, GRM1, GRM2, GSTA3, GTF2IRD1, GUSB, GXYLT1, H2AC21, H2AC6, H2AZ2, H2BC12, H4C11, H4C2, H4C3, H4C4, H4C6, H4C9, HAT1, HAUS1, HAUS3, HAUS7, HBEGF, HCAR3, HCFC1R1, HCN4, HDAC11, HDDC2, HDDC3, HEG1, HEMK1, HGH1, HGSNAT, HIC1, HID1, HIF3A, HIGD1A, HLA-DMA, HLA-DOA, HLA-DRA, HLA-G, HM13, HMG20B, HMGA2, HMGCL, HMGCR, HMGCS2, HMGN2, HMMR, HNRNPL, HOXA3, HOXA5, HOXB6, HOXC9, HPR, HPS1, HRAS, HS3ST1, HSD17B3, HSD3B2, HSP90AA1, HSPA1B, HSPA4, HSPA8, HSPB1, HSPG2, HTATIP2, ID2, ID3, IDE, IDH3B, IDI1, IDUA, IER2, IFI27, IFI30, IFIT1, IFNAR2, IFNB1, IFNGR1, IGFBP2, IGFBP7, IKBKE, IKBKG, IL11, IL12B, IL1R1, IL1R2, IL27RA, IL36A, IL3RA, IL5, IL6, INF2, ING1, INHBA, INHBB, INPP5A, INPPL1, INTS11, INTS2, IP6K1, IPO5, IQSEC1, IRF2BP2, IRF2BPL, IRF4, IRX3, ISOC1, ITGB3, ITGB8, ITIH1, ITPA, ITPKA, ITPKB, JAG1, JCHAIN, JMJD6, JUN, JUNB, JUP, KANK2, KARS1, KASH5, KAT2B, KBTBD8, KCNAB2, KCNF1, KCNJ8, KCNMB2, KCNN4, KCNS1, KCNV1, KCNV2, KDM5A, KIF18A, KIF23, KIF2C, KIF5B, KLC2, KLF4, KLF6, KLF9, KLHL24, KPNA2, KRAS, KRT17, KRT18, KRT19, KRT5, KRT7, LAPTM4A, LARP7, LASP1, LBR, LCN10, LCOR, LDHD, LEP, LEPROT, LGALS3, LGALS3BP, LGR6, LHFPL6, LILRA1, LIN28A, LITAF, LLGL2, LMAN1, LONP2, LPIN1, LRRC15, LRRC57, LSM1, LSM2, MACROH2A1, MAG, MAGEB2, MAGED2, MAL, MAN1C1, MANEAL, MAOA, MAP1LC3B, MAP2K1, MAP2K2, MAP2K3, MAP3K14, MAP4, MAP4K4, MAP7D3, MAPK1, MAPK10, MAPK8, MAPK8IP3, MAPKAPK2, MAPKAPK5, MAPRE1, MARCHF3, MARCKSL1, MASP1, MATN2, MBNL1, MBTPS1, MC4R, MCCC2, MCFD2, MCL1, MCM10, MCM5, MCM6, MCM7, MCMBP, MCRIP2, MED12L, MED22, MED8, MEF2A, MEGF9, MEIS3, MFAP3L, MFNG, MGLL, MGMT, MID1, MIEN1, MIF, MINAR1, MINDY3, MIS18BP1, MKI67, MLLT6, MMD, MME, MMP14, MOB2, MOBP, MOSMO, MPEG1, MPHOSPH10, MPI, MRPL19, MRPL21, MRPL35, MRPL51, MRPL9, MRPS11, MRPS35, MSMO1, MT3, MTHFD1, MTMR3, MTO1, MTOR, MTR, MTX2, MUC16, MUCL1, MVP, MYBL1, MYC, MYCN, MYCT1, MYEF2, MYL4, MYLIP, MYO1B, MYRF, MZF1, N4BP1, NAB1, NACC2, NADK, NAMPT, NASP, NAV3, NBN, NCAPH, NCK2, NCSTN, NDC1, NDEL1, NDRG2, NDUFA12, NDUFS1, NDUFS6, NDUFS7, NDUFV2, NECTIN2, NEK7, NELL2, NES, NF2, NFATC3, NFKBIA, NFKBIZ, NFX1, NFYB, NIBAN1, NINL, NKAPD1, NMNAT1, NMRAL1, NOG, NOP58, NOS1, NOSIP, NOTCH1, NPAT, NPEPPS, NPL, NPR3, NR0B1, NR4A1, NRAS, NRN1, NRP1, NRP2, NRSN1, NTAN1, NTRK2, NUDCD3, NUDT14, NUDT3, NUP153, NUP188, NUP205, NUP210, NUSAP1, OAS1, OCRL, ODC1, OGT, OPALIN, OPCML, OPN5, OR10A7, OR13F1, OR5AS1, OTUD4, OVOL2, P2RX3, P2RY12, P4HB, PAF1, PAK1, PAK2, PAK5, PAPSS2, PAQR7, PARD3, PARL, PBK, PBX3, PBXIP1, PC, PCBD1, PCK2, PCMTD2, PCOLCE2, PCSK1N, PCYT1B, PDCD4, PDE1A, PDE4A, PDE8A, PDGFD, PDXK, PER2, PERP, PEX11A, PF4V1, PFDN6, PGK1, PHACTR1, PHACTR2, PHIP, PHLDA1, PHLDB2, PHYH, PHYKPL, PIGA, PIGM, PIK3R1, PIK3R2, PINK1, PITPNC1, PKLR, PKP1, PKP2, PKP3, PLAU, PLCB1, PLCXD3, PLEC, PLEK, PLEKHH2, PLK1, PLOD3, PLPP3, PMCH, PNLIPRP2, PNN, POLA2, POLE2, POLM, POLR2C, PORCN, POU2F3, PPAN, PPARD, PPARG, PPIC, PPM1A, PPP1R12A, PPP1R14A, PPP1R3B, PPP1R3C, PPP2CA, PPP4R3B, PPP6C, PRDX6, PREPL, PRKAB2, PRKACA, PRKACG, PRKAR2A, PRKCB, PRKCD, PRKCG, PRKCI, PRKCQ, PRSS16, PRSS23, PRXL2A, PSAP, PSMB3, PSMB4, PSMB9, PSMD11, PSMD13, PSMD2, PSMD4, PSRC1, PTEN, PTGER3, PTK7, PTPRCAP, PTPRE, PTPRF, PTPRG, PTPRU, PTTG1, PYGB, RAB11A, RAB31, RAC1, RAC3, RAD1, RAD51D, RAF1, RAMP2, RANBP1, RANGAP1, RAP2B, RAPGEF3, RASA4, RASAL2, RB1, RB1CC1, RBBP4, RBL1, RBM15, RBMX, REC8, REL, RELA, RELB, REN, RFC3, RFC4, RGCC, RHOBTB3, RHOJ, RIGI, RIMKLB, RIN1, RIOX2, RNASE2, RNASE4, RNASEK, RNF126, RNF128, RNF138, RNF152, RNF169, RNF213, RNF24, RNGTT, RO60, ROCK2, RPA2, RPAIN, RPGRIP1L, RPIA, RPL17, RPL18, RPL21, RPL22L1, RPL26, RPL37A, RPL9, RPLP1, RPLP2, RPN1, RPRD2, RPRM, RPS12, RPS2, RPS25, RPS5, RPS6, RPS6KA6, RPS8, RPSA, RRM2B, RTN4, RUBCNL, RUNX1, RXFP2, S100A4, S100A8, S100P, SACK1D, SAMHD1, SAP18, SAT1, SAXO6, SBNO2, SCAMP1, SCARB1, SCCPDH, SCD, SCHIP1, SCML2, SCN8A, SCUBE2, SDC4, SDHC, SEC31A, SELENOM, SELPLG, SEMA3F, SEMA6D, SEPHS1, SEPTIN11, SEPTIN8, SEPTIN9, SERPINA1, SERPINA10, SERPINB2, SERPINE2, SERTAD1, SFRP1, SFXN3, SGPL1, SH3BP5, SH3KBP1, SHC3, SHCBP1, SHLD2, SHMT2, SIAH1, SIGLEC7, SIX5, SKP1, SLC12A4, SLC13A5, SLC16A1, SLC16A14, SLC16A6, SLC1A5, SLC25A10, SLC25A4, SLC25A6, SLC29A1, SLC2A11, SLC2A2, SLC31A2, SLC35B4, SLC35D2, SLC39A8, SLC3A2, SLC7A8, SLF2, SLFN12, SLFN5, SMAD2, SMAD4, SMARCC1, SMC3, SMCHD1, SMIM11, SNCG, SNN, SNRPB, SNX10, SNX15, SOCS1, SOCS2, SOS1, SOX21, SOX3, SP110, SPAG11A, SPARC, SPC25, SPCS3, SPESP1, SPMAP2, SPMIP4, SPNS3, SPON1, SPP1, SPPL2A, SPRED1, SPRY2, SPTAN1, SPTB, SPTLC2, SQLE, SQSTM1, SRD5A1, SRF, SRPK2, SRPK3, SRPX, SRRM2, SRSF1, SRSF2, SRSF5, SSBP2, SSH3, SSR4, SSRP1, ST8SIA1, STAR, STARD10, STAT3, STAU1, STBD1, STING1, STIP1, STK10, STK11, STK32C, STMN1, STMN2, STS, SUGP1, SULF2, SULT2A1, SUMO2, SYNCRIP, SYT1, SYT2, TAF1, TAF5, TAF6L, TAFA3, TBC1D31, TBC1D8, TBP, TBXT, TCF12, TCF20, TCF21, TCHP, TCTA, TDG, TENT4B, TET1, TEX30, TFDP2, TFF1, TFG, TFPI2, TFRC, TGFA, TGFB1, TGFB3, TGFBI, TGFBR1, TGFBR3, TGIF1, TGOLN2, THBD, THEM5, THUMPD3, THY1, TIGD4, TIMM21, TIMP1, TIMP2, TIMP3, TKT, TLR4, TM4SF1, TM9SF1, TMA7, TMED3, TMEM107, TMEM120A, TMEM131L, TMEM158, TMEM170A, TMEM187, TMEM263, TMEM63A, TMEM63B, TMEM98, TMPRSS2, TNFAIP6, TNFRSF10B, TNFRSF18, TNFSF11, TNPO3, TOMM22, TOPBP1, TOX, TOX2, TP63, TP73, TPM1, TPM4, TPRKB, TRAF3, TRAFD1, TRIAP1, TRIB1, TRIB3, TRIM14, TRIM36, TRMT1L, TSEN2, TSPAN15, TSPAN2, TSPAN3, TSPAN6, TSPAN8, TSTD1, TTC23, TTC28, TTF1, TTLL7, TUBB4B, TUBG2, TUFM, TXN, TXNIP, TYROBP, TYRP1, U2AF1, UBA52, UBE2B, UBE2L3, UBE2Q1, UBL3, UBL4A, UBN1, UBR4, UBR7, UCHL1, UFM1, UGT2B7, UGT3A2, UGT8, UNC119, UNC5B, UPK3B, UQCRB, UQCRFS1, UQCRH, URI1, USP15, USP20, UTS2R, VAX1, VEGFD, VLDLR, VPREB1, VPS28, VPS4A, VSIR, VSNL1, VTN, VWA5A, VWF, WARS1, WBP2, WDR26, WDR81, WEE1, WIF1, WNK3, WNT2, WNT3A, WNT6, WNT7B, WWC1, XRCC5, YEATS2, YEATS4, YME1L1, YTHDC1, ZBTB20, ZBTB38, ZCCHC24, ZDHHC7, ZFPM1, ZFY, ZFYVE26, ZIC1, ZKSCAN4, ZKSCAN5, ZMAT2, ZMYM2, ZNF165, ZNF263, ZNF37A, ZNF503, ZNF587, ZNF600, ZNF704, ZNF93, ZSWIM2

Column: 1476-4598-12-70-S6.xlsx-c2_all_v3_1_symbols_7ARACNE_FAe-Unnamed_75
Genes (1290): AAMP, ABCA1, ABL2, ACAA1, ACACA, ACADVL, ACAP2, ACD, ACIN1, ACLY, ACOT7, ACOX1, ACOX2, ACP5, ACRV1, ACTN1, ACTN3, ADAM17, ADAM19, ADAMTS18, ADCY3, ADGRB1, ADH4, ADIPOR1, ADK, ADRA2B, AEN, AFAP1L1, AFDN, AFP, AGAP2, AGER, AGR2, AHCY, AHNAK, AHSG, AK7, AKT1, AKTIP, ALAD, ALB, ALDH3A2, ALDH3B1, ALOX5AP, ALX3, AMBRA1, AMPD2, AMY2A, AMY2B, ANGPT1, ANKRD2, ANP32B, ANXA1, ANXA10, ANXA2, AOX1, AP1S1, AP2B1, AP5Z1, APBB1IP, APCDD1, APEX1, APOA2, APOBEC3B, APOC2, APOF, AQP1, AQP2, AQP3, AR, AREG, ARF1, ARF3, ARG2, ARHGAP12, ARHGAP26, ARID1A, ARIH1, ARL13B, ARL4C, ARL5B, ARNT, ARPC4, ARSB, ASB12, ASH1L, ASH2L, ATF2, ATP1A2, ATP5F1B, ATP5ME, ATP5PF, ATP6AP2, ATP6V0D1, ATRN, ATRNL1, ATXN2, ATXN7L3B, AXDND1, BAIAP3, BARHL1, BASP1, BBC3, BCAP29, BCAR1, BCAT2, BCKDHA, BCKDHB, BCL10, BCL2, BCL2A1, BDNF, BEND6, BEX1, BEX3, BGN, BHLHE22, BLMH, BLNK, BMAL2, BMP2, BORCS8-MEF2B, BRCA1, BST1, BST2, BTAF1, BTG1, BTN2A2, BUD31, C11orf21, C1QA, C1QC, C1QTNF6, C1orf116, C1orf198, C22orf15, CA12, CA2, CACHD1, CACNA1C, CACNA1H, CACNG2, CACNG5, CACYBP, CAD, CALCR, CALCRL, CALM2, CALM3, CAMKK2, CAMTA1, CANX, CAPZA2, CASP7, CASP9, CBL, CBLC, CBS, CBX3, CCDC85B, CCL19, CCL2, CCL20, CCL22, CCL3, CCNA1, CCNA2, CCNB1, CCNB1IP1, CCNB3, CCND2, CCNE2, CCR10, CD14, CD24, CD38, CD3D, CD8A, CD9, CD93, CD99, CDC26, CDC37L1, CDC40, CDC42, CDC42EP3, CDCA3, CDCA5, CDCA7, CDCP1, CDH3, CDH6, CDHR1, CDIP1, CDK1, CDK6, CDKN1A, CDKN1B, CDR2, CEACAM6, CENPH, CEP164, CEP290, CEP41, CEP55, CEP68, CFAP69, CFP, CGA, CGB7, CHST8, CIART, CIRSR, CKAP2, CKS1B, CLCN5, CLDN11, CLDN12, CLDN3, CLDN6, CLDN9, CLEC1B, CLEC5A, CLIC2, CLIC4, CLNK, CLU, CNOT9, COL16A1, COL1A1, COL3A1, COL4A1, COL4A4, COL4A6, COL6A2, COLEC12, COPS5, COQ7, COX6B1, COX8A, CPB2, CPEB3, CPLX1, CPSF1, CRAT, CREB3L1, CREBL2, CRISP2, CRISP3, CRTAP, CSRP1, CSRP3, CSTF3, CTNNA3, CTNNAL1, CTR9, CTSC, CTSS, CTSW, CUX2, CXADR, CXCL1, CXCL10, CXCL3, CXCL5, CXCL8, CXCR2, CXCR6, CYB561D2, CYBRD1, CYCS, CYLC1, CYP27B1, CYP3A7, CYP8B1, CYRIB, CYSTM1, CYTH3, DAB2IP, DAP3, DARS1, DBP, DCLK1, DCLK2, DCP2, DCTPP1, DDIT3, DDIT4, DDO, DDOST, DDX19B, DDX3X, DDX46, DEDD, DEK, DENND2B, DENND5A, DENND5B, DENR, DEPP1, DGAT1, DHFR, DHRS2, DHRS7, DIO2, DKK4, DLAT, DLG1, DLG5, DLGAP4, DLX1, DNAJC10, DNAJC2, DNAJC6, DNASE1L1, DNASE2, DNPH1, DNTTIP2, DOCK1, DOT1L, DPM1, DPYD, DPYSL2, DPYSL3, DR1, DRC4, DSCAML1, DSCC1, DTL, DTYMK, DUSP10, DUSP11, DUSP14, DUSP4, DUSP6, DUT, DVL1, DYNAP, DYRK3, E2F2, E2F4, E2F5, EDN2, EEF1A1, EEF1A2, EEF2, EFHD1, EGFR, EGR1, EIF2AK2, EIF2B3, EIF2S2, EIF4A1, EIF4EBP1, EIF4H, EIF5, ELF3, ELFN1, ELL2, ELMOD3, ELOVL4, EMG1, EMP2, ENDOU, EPB41L2, EPB41L4A, EPB42, EPHA10, EPHA4, EPHX1, EPHX2, ERBB2, ERCC5, ERMP1, ERO1A, ERP29, ESR1, ETS2, ETV5, EXOC5, EXOSC1, EXTL3, EZH2, F13A1, FABP4, FABP5, FADS1, FADS2, FAF2, FAHD2A, FAM162A, FAM171B, FAM217A, FAM89B, FASN, FAU, FBXO15, FBXO27, FBXW8, FCAMR, FCGBP, FCGRT, FEM1B, FEM1C, FERMT1, FGD3, FGD4, FGF18, FGFR1, FHL1, FKBP3, FLNA, FMN2, FMO1, FMO5, FN1, FOXD3, FOXE1, FRAT2, FRMD4A, FSCN1, FTL, FUBP1, FUS, FXN, FXYD1, FXYD3, FXYD5, FYB1, FZD3, G0S2, G3BP1, GAD1, GADD45A, GAPT, GATA3, GCH1, GCSH, GDF3, GDI2, GID4, GIMAP6, GINS1, GINS2, GIPC3, GKN1, GLIPR2, GLRA1, GLUL, GNE, GNG11, GNG5, GNGT1, GOLT1B, GON4L, GOT2, GP1BA, GPAT2, GPD2, GPR17, GPR18, GPR4, GPS2, GPX3, GRAMD1A, GRB2, GREM2, GRHPR, GRIA4, GRID1, GRIK3, GSN, GSTA4, GSTK1, GSTO1, GTF2IRD1, GTF3C2, H2AC14, H2AC4, H2AJ, H2AZ2, H3-3B, H3C4, H4C1, H4C3, H4C6, H4C8, HACD1, HAGH, HAP1, HASPIN, HAUS6, HCFC1, HCK, HCLS1, HDAC11, HDAC2, HDAC6, HDGF, HEY1, HFE, HIF1A, HIVEP2, HLA-DMB, HLA-DQA1, HLA-DQB1, HLA-F, HMBS, HMG20A, HMGA1, HMGB3, HMGCS1, HMGXB4, HMMR, HNRNPA1, HNRNPH1, HNRNPU, HOMER1, HOOK1, HOPX, HOXA1, HOXB6, HOXC4, HOXD1, HPGD, HPX, HS2ST1, HS3ST2, HSPA4, HSPA5, HSPA6, HSPB8, HSPD1, HUWE1, IARS1, IBSP, ID1, ID2, ID4, IDUA, IFI16, IFI35, IFI6, IFIT5, IFNGR2, IFT27, IGF1, IGFBP4, IGIP, IGL, IGSF10, IHH, IKBKB, IKZF1, IL10RB, IL13, IL1R2, IL1RN, IL21R, IL36A, IL5, IL6ST, IL7, IL7R, IL9, INCENP, INHBB, INHBC, INS, IQGAP1, IQSEC3, IRF2BP2, IRF3, IRF5, IRF8, IRS1, IRS2, IRX1, ISCU, ISG15, ITGA10, ITGA6, ITGB1, ITGB6, ITPR3, JADE2, JAG2, JARID2, JUN, JUNB, KBTBD8, KCNH2, KCNK16, KCNK9, KCNS2, KCTD2, KCTD3, KDM1A, KDM4B, KDM5A, KGD4, KIF20A, KIF22, KIF3B, KIR3DL1, KLC1, KLF10, KLF2, KLF3, KLF7, KLHL41, KLK10, KLK7, KLRC3, KMT5C, KNSTRN, KPNB1, KPTN, KRT14, KRT17, KRT18, KRT19, KRT2, KRT8, KY, KYAT1, KYNU, L1CAM, LAMA3, LAMB1, LAMC3, LAMP1, LAMP2, LAMP5, LASP1, LBR, LCAT, LCP2, LDB1, LDB2, LDLRAD3, LEPROTL1, LGALS1, LGALS7, LHFPL2, LILRB4, LIMCH1, LIMS2, LIPG, LMNA, LMO7, LNPEP, LPAR3, LPAR6, LPL, LRP1, LRRC40, LRRC8C, LSM2, LTB4R, LTBP2, LTF, LY9, LYPD1, LYPD4, LYST, LZTR1, MACROD2, MAGED1, MAGED2, MAGI2, MAGT1, MAN1A1, MAN1A2, MANBA, MANF, MAP2K2, MAP2K3, MAP2K4, MAP3K1, MAP3K12, MAP3K7, MAP7, MAP7D2, MAPK1, MAPK14, MAPK3, MAPK8IP1, MAPK9, MAPRE2, MARCHF8, MARCKS, MASTL, MBOAT7, MC5R, MCM10, MCM3, MCM4, MCM6, MED13, MED6, MEF2C, MELK, MET, METRN, METRNL, MGAT2, MGP, MIA3, MICAL2, MIER2, MINDY1, MLLT10, MMD, MMP11, MMP13, MMP27, MNAT1, MNS1, MOB3A, MOBP, MORF4L1, MOS, MPO, MPPED2, MR1, MRFAP1L1, MRPL15, MRPL19, MRPL20, MRPL33, MSI2, MSRB1, MSX2, MT1E, MT1F, MTARC1, MTDH, MTF2, MTHFS, MTSS1, MUTYH, MVD, MXI1, MYBL1, MYC, MYCL, MYCN, MYH9, MYO5C, MYO6, MYOD1, MYOG, MYORG, NAA38, NARS1, NAT16, NCAPD2, NCAPH, NCBP2, NDRG1, NDRG2, NDUFA1, NDUFA2, NDUFAF6, NDUFB8, NDUFS2, NECTIN2, NEMP1, NEO1, NEU1, NEUROG1, NFATC1, NFE2L3, NFIB, NFYC, NGFR, NHERF1, NID1, NISCH, NKG7, NKIRAS1, NKX2-4, NMT1, NOC3L, NOD2, NPHP3, NPPB, NPRL2, NR0B1, NRCAM, NREP, NRIP1, NRIP3, NRP1, NTN4, NTRK3, NUAK2, NUMA1, NUP54, NUSAP1, NXT2, ODAM, OLA1, OPCML, OPTC, OR13C4, OR4K14, OR5B3, OR8K5, OSBPL6, OSMR, OSR2, OTUD6B, OVOL1, P2RX5, P4HB, PAFAH1B1, PAFAH1B3, PAGE1, PANK2, PAPSS1, PARG, PARP14, PAWR, PBDC1, PCK2, PCOLCE, PCSK6, PDCL, PDE3B, PDE7B, PDE8A, PDGFC, PDGFRA, PDIA4, PDIK1L, PDLIM7, PDP1, PEG10, PELI3, PEPD, PEX11A, PGBD3, PGBD5, PGF, PGK1, PGM2L1, PHF20, PHF3, PHF8, PHIP, PHLDA1, PHYH, PIGR, PIK3CA, PIK3R2, PKM, PLA2G5, PLA2G7, PLAAT3, PLAGL1, PLAT, PLCB2, PLCL1, PLEKHF1, PLEKHO1, PLET1, PLG, PLK2, PLN, PLOD2, PLPP2, PLSCR3, PMEPA1, PML, PMP22, PMS1, PNLIPRP1, POLD4, POLR1C, POLR2D, POLR3D, POSTN, PPFIA4, PPIE, PPIG, PPP1R14B, PPP1R1A, PPP1R21, PPP2CA, PPP2CB, PPP2R5E, PRDX1, PRDX4, PRDX6, PRIM1, PRIM2, PRKACA, PRKACB, PRKAG1, PRKAR1A, PRKCE, PRKCQ, PRKDC, PRPF6, PRPS1, PRR3, PRSS23, PSG1, PSMA3, PSMB10, PSMB4, PSMD12, PSMD3, PSMD5, PSME1, PSME3, PSMF1, PSMG1, PSPH, PTGFR, PTGS2, PTH2R, PTHLH, PTPN6, PTPRF, PTPRG, PTPRN2, PTPRO, PTTG1, PUM2, PWP1, PYCARD, QPRT, QSOX2, RAB11A, RAB11B, RAB26, RABGAP1, RAD21, RAD9A, RAG2, RAI2, RALGDS, RAN, RANBP10, RARA, RASGRF1, RASGRP1, RBBP6, RBM17, RBM25, RBM48, RBMS1, RBMS3, RCC1, RCC1L, RDX, RECK, REL, RELB, REPS2, RFC4, RFT1, RFX1, RGS13, RGS14, RGS4, RHOC, RILP, RIOK3, RIPK2, RMND5A, RNF111, RNF130, RNF220, RNF31, RNF8, ROGDI, RPAP3, RPH3AL, RPIA, RPL10, RPL18, RPL22, RPL23, RPL26L1, RPL38, RPL7A, RPLP0, RPLP2, RPN2, RPS11, RPS14, RPS27, RPS29, RPS6, RPS6KA2, RPS9, RRM2, RSAD2, RTN4R, RUNX2, RUNX3, RUVBL1, RXRG, S100A11, S100A13, S100A6, S1PR1, SARDH, SARNP, SCARA5, SCARB1, SCFD2, SCGB1D2, SCML1, SCRG1, SDC1, SDC2, SEC24B, SEC61G, SEH1L, SELENOI, SELL, SEMA3A, SEMA3B, SEMA3C, SEMA4F, SEPTIN6, SERPINE1, SERPINF1, SERPINH1, SERTAD1, SF3B1, SFN, SFPQ, SFXN1, SFXN3, SGK1, SH3GL3, SH3GLB1, SHISA5, SHROOM3, SIDT2, SLA, SLC11A1, SLC12A2, SLC15A1, SLC16A6, SLC22A3, SLC24A3, SLC25A33, SLC26A4, SLC27A1, SLC2A1, SLC30A1, SLC33A1, SLC35A2, SLC35A4, SLC39A14, SLC67A1, SLC6A11, SLC6A3, SLC7A1, SLC7A5, SLC9A9, SLC9D1, SLF1, SLITRK6, SLK, SMAD9, SMAGP, SMARCA5, SMO, SNAPIN, SNRNP40, SNRNP48, SNRPD1, SNU13, SNX20, SNX25, SNX9, SOCS2, SOD2, SON, SORD, SOWAHB, SOX11, SOX13, SP110, SP5, SPA17, SPIC, SPN, SPOP, SPTBN1, SPTBN2, SQLE, SRC, SRD5A1, SRGN, SRSF1, SRSF2, SRSF3, SRSF7, SRXN1, SS18L2, SSX1, ST3GAL1, STARD13, STAT1, STAT6, STEAP4, STK17B, STK26, STOM, STRBP, STX16, SUCLA2, SUPT5H, SVIL, SYF2, SYNCRIP, SYNGR3, SYT17, TAC1, TACC2, TAF4, TAF6L, TAL2, TBKBP1, TBL1X, TCEA1, TCEAL1, TCF12, TCP11, TECPR2, TENM4, TEX264, TFAP2A, TFDP1, TFDP2, TFF3, TGFB1, TGFB2, TGFB3, TGFBI, TGM2, THBS1, THBS4, THRA, TICAM1, TIGAR, TIMELESS, TIMM17A, TIMP2, TIMP4, TJP2, TLK1, TLR2, TM4SF1, TM4SF18, TM6SF1, TMEM134, TMEM158, TMEM176B, TMEM245, TMEM278, TMEM45A, TMEM59, TMPO, TMPPE, TMPRSS11D, TMTC4, TNF, TNFAIP2, TNFRSF11B, TNFRSF14, TNFRSF17, TNFRSF19, TNFRSF9, TNFSF10, TNIK, TNNI2, TNPO1, TOP1, TOP2A, TOP2B, TOX, TPD52, TRA2A, TRAF6, TRH, TRIB2, TRIB3, TRIM21, TRIM33, TRIM44, TRIP13, TRIP6, TROAP, TSC1, TSC22D1, TSC22D3, TSLP, TSPAN1, TSPAN5, TSPAN8, TST, TTLL5, TUBA1C, TUBB3, TUBB4B, TUBG1, TUT4, TXK, TYMS, UBA52, UBASH3A, UBE2E3, UBE2M, UBE2W, UBR5, UBTF, ULK1, UPP1, UQCRC1, UQCRH, URM1, USH1G, USP10, USP2, USP30, USP53, USP6NL, UTRN, UTS2R, VAMP1, VAMP4, VAMP5, VARS1, VCAM1, VCL, VEGFA, VGLL3, VLDLR, VPS13B, VSIG10, VSNL1, VTCN1, VWF, WDR33, WDR44, WDR48, WDR54, WFDC6, WIPI1, WNT10B, WNT2B, WNT5A, WWP2, XCL1, XPO1, XPOT, YIPF5, ZBP1, ZBTB43, ZBTB5, ZCCHC10, ZCCHC17, ZEB1, ZFP36L1, ZFP36L2, ZFYVE16, ZMIZ1, ZNF124, ZNF135, ZNF143, ZNF185, ZNF236, ZNF277, ZNF302, ZNF436, ZNF532, ZNF550, ZNF581, ZNF814, ZNRF3
